Paper: PMC9208078
Gene lists read by software from the paper's tables and supplementary files (Rummagene). Names were converted to human gene symbols, whatever the organism studied; row order is not kept.

Column: MOL2-16-2413-s001.docx-7-Ref_Gene
Caption: The methylation‐specific primers were ascertained based on location of cg18629132 and shown in Table **S1**  Fig. S1. Differences between APOBEC enriched and nonenriched grade III ER+HER2− samples. Fig. S2. Lollipop plots of TP53 and PIK3CA for grade I/II ER+HER2−, grade III ER+HER2− and TNBC from TCGA. Fig. S3. Similarities of detected mutation signatures in grade III ER+HER2− against validated signatures. Fig. S4. A detailed overview of ELMER workflow. Fig. S5. Volcano plot. Probes hypermethylated in grade III ER+HER2− tumors vs grade I/II tumors (A) or normal solid tissue (B) and hypomethylated in grade III ER+HER2− tumors vs normal solid tissue (C). Fig. S6. Significant correlation analyses between hypomethylation loci level in grade III ER+HER2− compared with grade I/II ER+HER2− and mRNA expression levels by Pearson’s correlation test (all P < 0.05). Fig. S7. Breast cancer‐specific survival analyses of ER+HER2− tumors in METABRIC cohort according to MKI67 expression and histologic grade. Fig. S8. GISTIC plots. Regions of gain A, C and loss B, D delineated for grade I/II ER+HER2− (A and B) and nonmetastatic III ER+HER2− (C and D) breast cancer by GISTIC analysis. Significance is reported as false discovery rate‐corrected q‐value Fig. S9. Correlation between (A) MYC or (B) MDM2 gene expression level and copy number status within grade III ER+HER2− tumors in METABRIC cohort. Fig. S10. MYC amplification correlated with TP53‐independent cell cycle progression. (A) Expression levels of cell cycle‐related genes (CCNE2, MKI67) within grade III ER+HER2− tumors in METABRIC cohort. (B) Correlation between MYC copy number status and TP53 mutation status within grade III ER+HER2− tumors in METABRIC cohort. Fig. S11. Genes’ selection strategy to identify the non‐luminal‐like subtype among grade III ER+HER2− breast cancers. Fig. S12. Correlation between the mRNA and protein expression of (A) GATA3, (B) AGR3 in the TCGA dataset. Fig. S13. Receiver operating characteristic (ROC) curve as well as optimum cut‐off values of two genes (GATA3, AGR3) in predicting non‐luminal‐like subtypes within grade III ER+ HER2− tumors in TCGA cohort and (A‐B) METABRIC cohort (C‐D). Fig. S14. Comparison of breast cancer‐specific survival between luminal‐like subtype and non‐luminal‐like subtype that was inferred by two genes (GATA3, AGR3) among grade III ER+HER2− cases (A) receiving endocrine therapy or (B) without endocrine therapy. Fig. S15. GSEAs for grade III vs grade I/II ER+HER2− tumors. Fig. S16. Immune‐related GSVA score luminal‐like and non‐luminal‐like III ER+HER2− tumors. Table S1. Primers used in MSP. Table S2. Data appendix to Fig. 2. Table S3. Clinicopathological characteristics of grade III ER+ HER2− breast cancer cases from SEER, METABRIC and TCGA cohorts compared with grade I/II ER+ HER2− cases. Table S4. Clinicopathological characteristics of grade III ER+ HER2− breast cancer cases from MSKCC, WCCCG and FUSSC cohorts compared with grade I/II ER+ HER2− cases.  [...]
Genes (7): DECR1, EIF3E, MKI67, MMD2, NARF, PAPPA2, RIPK2

Column: MOL2-16-2413-s001.docx-9-Differential_Mutation_Events
Genes (10): AKAP9, BDP1, CSMD3, CUBN, DMD, LRP1, MAGI1, TNR, TP53, TTN

Column: MOL2-16-2413-s001.docx-9-Differential_Mutation_Events_1
Genes (10): GATA3, GPR179, IGSF10, ITPR2, KMT2D, MAP2K4, MAP3K1, PIK3CA, SI, TP53

Column: MOL2-16-2413-s001.docx-10-Differential_Mutation_Events
Genes (10): ASXL2, CBFB, COL22A1, LAMB3, MAP3K1, MYH9, PIK3CA, RB1, SPACA1, TP53

Column: MOL2-16-2413-s001.docx-10-Differential_Mutation_Events_1
Genes (10): BRCA1, CBFB, CDH1, CTCF, GATA3, MAP3K1, PIK3CA, ROS1, TBX3, TP53

Column: MOL2-16-2413-s001.docx-11-Differential_Mutation_Events
Genes (9): APC, ARID2, ATR, CDH1, ESR1, FAT1, KMT2C, PLK2, TP53

Column: MOL2-16-2413-s001.docx-12-Known_proto-oncogene_tumor_suppressor_gene_in_regiona_b
Genes (23): AKT1, ARHGAP5, ARHGEF10, BAP1, BCL9L, BRCA2, CARD11, CCND1, CCNE1, CDKN1B, CDKN2A, ESR1, GNAQ, LMO1, MAP2K4, MAP3K1, MDM2, MYC, PLAG1, PTPN13, SKI, STK11, TBX3

Column: MOL2-16-2413-s001.docx-13-Known_proto-oncogene_tumor_suppressor_gene_in_region_a_b
Genes (18): ALK, BRCA2, CBFA2T3, CBL, CDKN1B, FAT1, FGFR3, FOXA1, GNAS, KEAP1, MNX1, MTOR, MYC, NUP98, PTPRD, QKI, TBX3, VAV1

Column: MOL2-16-2413-s001.docx-19-Gene
Genes (47): A2ML1, AGR2, AGR3, AKR7A3, ANKRD30A, ANXA9, AR, BBOX1, CLSTN2, CRABP1, DHRS2, DNALI1, DSG1, DSG3, ESR1, FABP7, FOXA1, GATA3, GFRA1, GP2, GREB1, KLHDC7A, KRT16, KRT5, KRT6A, KRT6B, MIA, MLPH, NAT1, PGR, PI3, PPP1R14C, PRR15, RET, S100A7, SBSN, SCUBE2, SERPINB5, SFRP1, SLC6A14, SPDEF, TFF1, TFF3, THSD4, TRIM29, VGLL1, VSTM2A
